Paper: PMC7447007
Gene lists read by software from the paper's tables and supplementary files (Rummagene). Names were converted to human gene symbols, whatever the organism studied; row order is not kept.

Column: pone.0238189.s001.docx-0-Unnamed_0
Caption: genes ranged from approximately 18.51 ± 0.65 to 28.68 ± 0.59 (Fig 1 and **S1 Table**)  Ct means for the nine candidate reference genes.(DOCX)  Click here for additional data file
Genes (9): RPL5, RPL4, RPLP1, HMBS, HPRT1, MRPS30, MRPS27, RPL30, GAPDH
